Paper: PMC12388198
Gene lists read by software from the paper's tables and supplementary files (Rummagene). Names were converted to human gene symbols, whatever the organism studied; row order is not kept.

Column: microorganisms-13-01950.nxml-Table_2-Animal_Groups
Genes (5): BAG6, C6orf47, PRB3, CLIC1, GPANK1
